Paper: PMC10782759
Source: Rummagene, which extracts columns of genes from supplementary tables. Genes are given as human symbols even where the study used another organism, and not in the table's order.

Column: 12912_2023_Article_1679.nxml--No
Caption: pregnant nurses that had been diagnosed with GDM were interviewed. The participants were between **2**  Characteristics of pregnant nurses with gestational diabetes mellitus (n = 9)G1G2G3G4G5G6G7G8G9
Genes (6): BAG6, CLIC1, C6orf47, GPANK1, PRB3, MSH5
